Gene lists read by software from the paper's tables and supplementary files (Rummagene). Names were converted to human gene symbols, whatever the organism studied; row order is not kept.

Genes (18): ITGA6, ITGA7, ITGA4, ITGA8, ITGAM, ITGAE, ITGA9, ITGA10, ITGA1, ITGA2, ITGA3, ITGA5, ITGAL, ITGA2B, ITGAD, ITGAV, ITGA11, ITGAX
Column: v1.xml-Table_1-Gene_symbol

Genes (8): ITGB4, ITGB3, ITGB7, ITGB6, ITGB5, ITGB2, ITGB8, ITGB1
Column: v1.xml-Table_2-Gene_symbol

Paper: PMC3825554
